Source: Rummagene, which extracts columns of genes from supplementary tables. Genes are given as human symbols even where the study used another organism, and not in the table's order.

Genes (18): SPI1 NR3C1 BRCA1 ZEB1 NFIC FOXO3 SRY FEV CTCF FOXF2 SOX10 FOXA1 FOXI1 ESR2 FOXD1 NR2F1 ESR1 NHLH1
Column: NIHMS808256-supplement-supp_table2.xlsx-ST2-all_Combined-Early_G1_Restricted
Caption: phase exclusive enriched (motifs present only in single phase indicated; Fig 4C, Fig S5, **Supplementary Table 2**)

Genes (18): SPI1 YY1 FEV ELF5 FOXF2 JUN NFE2L2 FOXI1 NFIC BRCA1 FOXA1 ZEB1 SRY SOX10 FOXD1 FOXO3 GATA3 RUNX1
Column: NIHMS808256-supplement-supp_table2.xlsx-ST2-all_Combined-Late_G1_Restricted
Caption: phase exclusive enriched (motifs present only in single phase indicated; Fig 4C, Fig S5, **Supplementary Table 2**)

Genes (18): JUN ARID3A FOXF2 TBP NFE2L2 SRY HNF1A FOXD1 SOX10 HNF1B NR3C1 FOXL1 HNF4A FOXO3 NFIC FOXA1 HLF FOXI1
Column: NIHMS808256-supplement-supp_table2.xlsx-ST2-all_Combined-Early_S_Restricted
Caption: phase exclusive enriched (motifs present only in single phase indicated; Fig 4C, Fig S5, **Supplementary Table 2**)

Genes (17): PBX1 JUN NFIL3 SOX10 FOXA1 NR3C1 SPIB HNF1B SRY ELF5 GATA2 FOXF2 NFIC FOXL1 FOXO3 NFATC2 FOXI1
Column: NIHMS808256-supplement-supp_table2.xlsx-ST2-all_Combined-Late_S_Restricted
Caption: phase exclusive enriched (motifs present only in single phase indicated; Fig 4C, Fig S5, **Supplementary Table 2**)

Genes (19): JUN FOXD1 MEF2A NR3C1 NFE2L2 TFAP2A SOX10 NFIC TBP ESR2 FOXO3 GATA3 HNF1A FOXF2 FOXI1 SPI1 FEV SRY FOXA1
Column: NIHMS808256-supplement-supp_table2.xlsx-ST2-all_Combined-G2_M_Restricted
Caption: phase exclusive enriched (motifs present only in single phase indicated; Fig 4C, Fig S5, **Supplementary Table 2**)

Genes (18): JUN FOXI1 FOXD1 FOXO3 HLF NFIC ARID3A FEV HNF1A NR3C1 SOX10 ESR1 ESR2 FOXL1 SRY FOXA1 FOXF2 SPI1
Column: NIHMS808256-supplement-supp_table2.xlsx-ST2-all_Combined-Common
Caption: phase exclusive enriched (motifs present only in single phase indicated; Fig 4C, Fig S5, **Supplementary Table 2**)

Genes (31): ADAMTS1 KLK2 TPD52 SMS ABCC4 ELOVL5 SORD ARID5B NCOA4 NGLY1 IDI1 HMGCS1 RAB4A SELENOP SCD LIFR FKBP5 HMGCR UBE2J1 CAMKK2 DHCR24 NKX3-1 INPP4B KLK3 TNFAIP8 PLPP1 BMPR1B TMPRSS2 PTK2B ITGAV HOMER2
Column: NIHMS808256-supplement-supp_table1.xlsx-EG1_Pathways_Up_-_Genes-Androgen_Response
Caption: identification of DHT-responsive gene networks that are up-regulated (Fig 1D left panel, Fig S2, **Supplementary Table 1**)

Genes (22): BET1 GLA TOM1L1 COPB2 DNM1L COPE ZW10 GOLGA4 ATP6V1H TPD52 KRT18 ERGIC3 GOSR2 SNAP23 COG2 ANP32E ARF1 NAPG ICA1 VPS4B VAMP4 SSPN
Column: NIHMS808256-supplement-supp_table1.xlsx-EG1_Pathways_Up_-_Genes-Protein_Secretion
Caption: identification of DHT-responsive gene networks that are up-regulated (Fig 1D left panel, Fig S2, **Supplementary Table 1**)

Genes (95): GOT2 DLAT SLC25A11 UQCRH NDUFB3 DLST TOMM70 NDUFC1 ATP6AP1 TIMM8B SUCLG1 UQCRQ TIMM50 MDH1 ACADM PDHX GLUD1 ABCB7 CPT1A UQCRC2 NDUFS1 HADHB ATP5MC3 ATP5ME MTRR SDHA RHOT1 ATP6V1G1 COX17 ATP5F1C IDH3G ETFDH SUPV3L1 ECH1 PHB2 NDUFS3 NDUFA9 COX7C ACO2 IDH3A CYC1 COXFA4 SLC25A6 PRDX3 NDUFA8 ATP6V1H NDUFA1 HCCS PHYH ECHS1 TIMM13 NDUFB8 AFG3L2 COX15 MRPS30 MRPL35 CYB5A MTX2 LDHA TIMM9 POLR2F SLC25A20 ACADVL ATP5F1A ATP6V1F ATP5F1B BDH2 NDUFS4 NDUFC2 ALAS1 COX6C MRPL15 NDUFA2 ATP5MC1 NDUFS6 PDHA1 MGST3 SLC25A4 NDUFA3 SDHB ACADSB ATP5F1E NDUFB2 DECR1 IDH3B ACAA2 ATP5MC2 NNT COX6B1 COX11 SDHC PDHB ATP5F1D NDUFS2 UQCRFS1
Column: NIHMS808256-supplement-supp_table1.xlsx-EG1_Pathways_Up_-_Genes-Oxidative_Phosphorylation
Caption: identification of DHT-responsive gene networks that are up-regulated (Fig 1D left panel, Fig S2, **Supplementary Table 1**)

Genes (58): HPGD ADSL DHCR24 PDHB PCBD1 SLC22A5 ETFDH BLVRA ACAA2 BCKDHB GRHPR HMGCS1 CYP1A1 DLST ACSL1 DECR1 HSD17B4 REEP6 S100A10 HIBCH RDH11 ECHS1 BMPR1B VNN1 SUCLG2 ECH1 ACADM SUCLG1 ACSM3 MDH1 ELOVL5 IDH3B SERINC1 NSDHL HCCS SMS FABP1 IDH3G NBN FABP2 GPD2 G0S2 BPHL CPT1A HADHB ENO2 IDI1 PPARA RAP1GDS1 ALDH3A2 MIF CA4 CRYZ ADIPOR2 ACADVL ACO2 KMT5A FMO1
Column: NIHMS808256-supplement-supp_table1.xlsx-EG1_Pathways_Up_-_Genes-Fatty_Acid_Metabolism
Caption: identification of DHT-responsive gene networks that are up-regulated (Fig 1D left panel, Fig S2, **Supplementary Table 1**)

Genes (15): TFB2M FASTKD4 UTP20 PLK4 HK2 SRM NOC4L LAS1L SORD PRMT3 RCL1 SLC19A1 CDK4 HSPE1 RABEPK
Column: NIHMS808256-supplement-supp_table1.xlsx-EG1_Pathways_Up_-_Genes-MYC_Targets
Caption: identification of DHT-responsive gene networks that are up-regulated (Fig 1D left panel, Fig S2, **Supplementary Table 1**)

Genes (58): NMT1 ITGA7 IDH3G GPHN REEP6 ATP1B3 COQ5 SULT1A1 QDPR ACADM ECH1 ECHS1 MGST3 CD302 FAH PPARG DECR1 ACAA2 CAVIN1 GPD2 AGPAT3 PGM1 SUCLG1 SSPN SCARB1 DLAT ARAF SLC19A1 IDH3A MRPL15 SAMM50 PEMT LIFR TST UCK1 SLC25A1 ELOVL6 DNAJC15 MCCC1 SPARCL1 SLC25A10 ADIPOR2 NDUFS3 MYLK ABCB8 CAT HIBCH PHYH EPHX2 NKIRAS1 ACO2 COQ3 GHITM PTCD3 REEP5 CHUK SDHB PTGER3
Column: NIHMS808256-supplement-supp_table1.xlsx-EG1_Pathways_Up_-_Genes-Adipogenesis
Caption: identification of DHT-responsive gene networks that are up-regulated (Fig 1D left panel, Fig S2, **Supplementary Table 1**)

Genes (52): EPS8L2 CCNG1 TAX1BP3 PPM1D EI24 ZMAT3 PTPN14 TGFA TM4SF1 TOB1 DDB2 FDXR STEAP3 RAP2B SLC7A11 KLK8 PMM1 MDM2 PERP ATF3 HMOX1 HSPA4L CD82 ABCC5 IER5 CDKN1A POLH SFN PLXNB2 SDC1 CTSD KLF4 XPC UPP1 ZFP36L1 NINJ1 SAT1 BTG2 TRIAP1 INHBB PROCR SERPINB5 RAD9A HRAS GADD45A PCNA IER3 RPS27L RB1 ANKRA2 RRAD EPHX1
Column: NIHMS808256-supplement-supp_table1.xlsx-EG1_Pathways_Down_-_Genes-p53_Pathway
Caption: identification of DHT-responsive gene networks that are up-regulated (Fig 1D left panel, Fig S2, **Supplementary Table 1**)

Genes (80): KLK7 SLC29A3 BTG2 KCNQ2 SOX10 PDCD1 GTF3C5 KCND1 HSD11B2 KCNN1 SERPINB2 NPHS1 GPR3 FSHB ENTPD7 CAPN9 CCR8 ITGB1BP2 KLK8 ADRA2C RYR1 SIDT1 IFNG SLC12A3 KRT13 KLHDC8A PROP1 COL2A1 KRT5 IDUA CPEB3 TNNI3 GDNF PNMT TCL1A SCGB1A1 EDN2 PDE6B LYPD3 NTF3 PTPRJ NUDT11 SSTR4 CHRNG CHST2 TGM1 P2RY4 YPEL1 HTR1B MSH5 CKM HTR1D MYOT WNT16 EDN1 SNCB SHOX2 GRID2 PCDHB1 CLDN16 SMPX SLC5A5 SYNPO SPTBN2 COPZ2 NRIP2 LGALS7 ZBTB16 ITIH3 CNTFR FGFR3 CD80 RSAD2 UPK3B SLC38A3 BARD1 TGFB2 SKIL CAMK1D RGS11
Column: NIHMS808256-supplement-supp_table1.xlsx-EG1_Pathways_Down_-_Genes-KRAS_signaling
Caption: identification of DHT-responsive gene networks that are up-regulated (Fig 1D left panel, Fig S2, **Supplementary Table 1**)

Genes (23): OASL IL7 OAS1 IFITM1 TDRD7 IFI44 SLC25A28 TRIM26 NUB1 PROCR ELF1 SAMD9L IFIT3 GMPR IFI27 IFIT2 IL4R PSMA3 BST2 IRF7 NCOA7 TENT5A GBP2
Column: NIHMS808256-supplement-supp_table1.xlsx-EG1_Pathways_Down_-_Genes-Interferon_Alpha_Response
Caption: identification of DHT-responsive gene networks that are up-regulated (Fig 1D left panel, Fig S2, **Supplementary Table 1**)

Genes (17): KLF10 IFNGR2 CDKN1C NCOR2 SLC20A1 JUNB SPTBN1 SKI CDK9 ID1 ID3 TGFBR1 BCAR3 UBE2D3 ID2 THBS1 RHOA
Column: NIHMS808256-supplement-supp_table1.xlsx-EG1_Pathways_Down_-_Genes-TGFB_Signaling
Caption: identification of DHT-responsive gene networks that are up-regulated (Fig 1D left panel, Fig S2, **Supplementary Table 1**)

Genes (73): MGP FOXC2 TGFBI RGS4 FN1 BASP1 WNT5A GAS1 COL1A1 GPX7 ADAM12 CTHRC1 P3H1 LAMA3 GADD45A COL6A2 THBS1 ACTA2 EDIL3 IGFBP3 CD44 ECM1 LAMA1 COL5A3 CCN2 FUCA1 FGF2 GPC1 PDLIM4 ITGB5 MMP14 SFRP1 SDC1 CRLF1 SAT1 MSX1 SPOCK1 PCOLCE ID2 CXCL8 IGFBP4 SDC4 THBS2 GEM COL5A1 IL6 COL1A2 SNTB1 FBN2 PVR FSTL1 HTRA1 TNFRSF12A DPYSL3 LOXL1 LRRC15 TNFAIP3 COL4A2 LAMC1 COL4A1 WIPF1 TFPI2 LRP1 AREG CAPG SPARC TPM4 GREM1 VEGFC APLP1 SLIT3 BMP1 MFAP5
Column: NIHMS808256-supplement-supp_table1.xlsx-EG1_Pathways_Down_-_Genes-Epithelial_Mesenchymal_Transition
Caption: identification of DHT-responsive gene networks that are up-regulated (Fig 1D left panel, Fig S2, **Supplementary Table 1**)

Genes (59): LCP2 PVR TLR2 CCL2 TACR3 ICOSLG IL6 IFNGR2 PCDH7 CHST2 ADORA2B OSM GPC3 AQP9 CXCL8 IL1B CD82 TPBG CSF3 PDE4B CSF3R BTG2 MXD1 NFKB1 IL4R ADM ICAM4 OPRK1 MEP1A SLC7A1 LCK IRAK2 IL7R SEMA4D MMP14 AHR F3 CCL20 CXCL9 KIF1B CD48 IRF7 C5AR1 STAB1 TNFSF15 CCL17 CCR7 BST2 CDKN1A PTAFR CCL22 SLC28A2 FZD5 PDPN KCNA3 NFKBIA CCL7 PTPRE IFITM1
Column: NIHMS808256-supplement-supp_table1.xlsx-EG1_Pathways_Down_-_Genes-Inflammatory_Response
Caption: identification of DHT-responsive gene networks that are up-regulated (Fig 1D left panel, Fig S2, **Supplementary Table 1**)

Genes (57): EHD1 GADD45A NFKB1 IL6 KLF2 REL MCL1 AREG NFKBIA KLF10 PDE4B SDC4 CXCL3 SOCS3 TNIP1 BIRC3 CCL2 TLR2 IER3 EGR3 MAP2K3 SLC2A3 IFNGR2 SLC16A6 STAT5A SOD2 BTG2 FUT4 IL1B BTG3 F2RL1 F3 DUSP4 ATF3 IRS2 IER5 CXCL2 ICOSLG EGR2 NR4A1 NINJ1 TAP1 JUNB SAT1 SERPINB8 KLF4 CCL20 DUSP2 IFIT2 MXD1 ID2 SQSTM1 CDKN1A IL7R PTPRE TNFAIP3 PFKFB3
Column: NIHMS808256-supplement-supp_table1.xlsx-EG1_Pathways_Down_-_Genes-TNFA_Signaling_Via_NFKB
Caption: identification of DHT-responsive gene networks that are up-regulated (Fig 1D left panel, Fig S2, **Supplementary Table 1**)

Genes (33): WEE1 IL1B HMOX1 CDKN1A CLU TNFRSF12A CDKN1B SAT1 CD2 EGR3 CDC25B FDXR GADD45A SQSTM1 SLC20A1 TGFB2 ATF3 PRF1 GSN BMF PLAT DPYD NEFH BTG2 TOP2A PEA15 CASP6 BIRC3 HMGB2 CASP9 IER3 ERBB3 SOD2
Column: NIHMS808256-supplement-supp_table1.xlsx-EG1_Pathways_Down_-_Genes-Apoptosis
Caption: identification of DHT-responsive gene networks that are up-regulated (Fig 1D left panel, Fig S2, **Supplementary Table 1**)

Genes (38): PPP1R3C TPBG IER3 CDKN1C DPYSL4 NR3C1 SDC4 CASP6 TNFAIP3 ATP7A SLC2A1 IGFBP1 LALBA GALK1 NDST2 IRS2 KIF5A GBE1 CDKN1A CHST2 FBP1 STC2 MT1E PAM TGFBI GPC1 SLC37A4 BCL2 ATF3 CHST3 CCN2 GYS1 ADORA2B EDN2 BCAN HMOX1 AKAP12 HS3ST1
Column: NIHMS808256-supplement-supp_table1.xlsx-EG1_Pathways_Down_-_Genes-Hypoxia
Caption: identification of DHT-responsive gene networks that are up-regulated (Fig 1D left panel, Fig S2, **Supplementary Table 1**)

Genes (33): CLU DES GSN CACNA1H GNAO1 PLXNB2 FGF2 MYOZ1 DMPK RB1 COL4A2 MYL11 MYBPH SPEG APOD TNNT3 CNN3 CHRNB1 NQO1 PKIA HSPB2 EFS SPDEF FXYD1 CHRNG ITGB5 PPP1R3C HDAC5 CDKN1A SCHIP1 KLF5 STC2 VIPR1
Column: NIHMS808256-supplement-supp_table1.xlsx-EG1_Pathways_Down_-_Genes-Myogenesis
Caption: identification of DHT-responsive gene networks that are up-regulated (Fig 1D left panel, Fig S2, **Supplementary Table 1**)

Genes (46): CROT ID2 PTGES3 IGFBP1 FBP1 HMOX1 CYP4F2 PTGDS PMM1 NQO1 HNF4A EPHX1 IGFBP4 RAP1GAP TKFC PGD APOE MTHFD1 CYP26A1 SLC1A5 XDH LCAT SAR1B PGRMC1 NPC1 TMEM97 CYP2E1 IRF8 VTN AQP9 ENPEP HGFAC GSTT2 ABCC2 NINJ1 UPP1 PYCR1 UGDH ABCD2 BLVRB CASP6 PTGES GCLC AOX1 CYP17A1 BCAR1
Column: NIHMS808256-supplement-supp_table1.xlsx-EG1_Pathways_Down_-_Genes-Xenobiotic_Metabolism
Caption: identification of DHT-responsive gene networks that are up-regulated (Fig 1D left panel, Fig S2, **Supplementary Table 1**)

Genes (46): TFF1 NAB2 OPN3 FOXC1 ID2 UGDH CHST8 PERP DHRS2 CXCL14 PCP4 TOB1 SERPINA1 JAK1 KLF4 IDH2 PGR XRCC3 TJP3 TOP2A CLIC3 PTGES CYP4F11 DUSP2 BLVRB BCL2 SLC1A4 KRT13 AREG EMP2 IGFBP4 AFF1 SFN IGSF1 ST6GALNAC2 TPSAB1 SCUBE2 PDZK1 TH AGR2 PRSS23 XBP1 HSPA4L TPBG EGR3 ADD3
Column: NIHMS808256-supplement-supp_table1.xlsx-EG1_Pathways_Down_-_Genes-Estrogen_Response_Late
Caption: identification of DHT-responsive gene networks that are up-regulated (Fig 1D left panel, Fig S2, **Supplementary Table 1**)

Genes (94): TACC3 CENPE EED HMGB2 PSMC3IP RFC2 MCM7 POLE4 TCF19 TOP2A SUV39H1 RNASEH2A CSE1L GINS1 CTCF PPM1D TUBB MKI67 PTTG1 KIF4A KPNA2 UBE2S TRIP13 MCM4 LMNB1 HMMR PRKDC CKS2 SPAG5 RAD51C NCAPD2 DCLRE1B STMN1 CENPM H2AZ1 MCM3 RRM2 AURKA PCNA TMPO SMC1A CDK4 UBE2T MAD2L1 NUP153 RFC3 CDC25B MELK TP53 PSIP1 EXOSC8 TIMELESS CKS1B CDCA8 LIG1 MCM2 NASP DUT POLD3 MYBL2 BRMS1L CDKN1A PRPS1 CNOT9 CDC20 RACGAP1 RPA1 CDKN3 PLK1 ATAD2 CIT HELLS CHEK1 KIF22 MCM6 RAD51AP1 TUBG1 NUDT21 H2AX SMC4 AURKB BUB1B POLE BIRC5 CCNB2 CDCA3 POLA2 SLBP EZH2 DNMT1 MSH2 CHEK2 DIAPH3 WEE1
Column: NIHMS808256-supplement-supp_table1.xlsx-LG1_Pathways_Down_-_Genes-E2F_Targets
Caption: identification of DHT-responsive gene networks that are up-regulated (Fig 1D left panel, Fig S2, **Supplementary Table 1**)

Genes (88): MARCKS CKS2 BIRC5 SMC2 E2F1 CENPE KNL1 STMN1 HMMR AURKA STIL NUMA1 TMPO KMT5A AURKB SUV39H1 TNPO2 SLC38A1 MCM3 E2F2 SMC4 SFPQ MCM2 TPX2 CENPF H2AX H2BC12 RACGAP1 CHEK1 NSD2 CCNB2 TLE3 POLE KIF15 NUP98 TTK SMC1A PRC1 E2F3 CDC7 CDK4 UBE2S MKI67 GINS2 PTTG1 NASP TACC3 CDC25B MYBL2 HIF1A CHAF1A PML H2AZ1 CTCF CDC6 ABL1 NEK2 FBXO5 DTYMK CKS1B KPNA2 LMNB1 ODF2 MAP3K20 MCM6 TOP2A ATF5 HMGN2 BUB3 POLA2 KIF11 KIF23 BUB1 MAD2L1 UBE2C PBK SMAD3 PLK1 NUSAP1 KIF4A CCNA2 EXO1 EZH2 CDKN3 CDC20 CENPA RBL1 KIF22
Column: NIHMS808256-supplement-supp_table1.xlsx-LG1_Pathways_Down_-_Genes-G2M_Checkpoint
Caption: identification of DHT-responsive gene networks that are up-regulated (Fig 1D left panel, Fig S2, **Supplementary Table 1**)

Genes (47): NGLY1 AKT1 GSR NKX3-1 SRF PIAS1 TNFAIP8 SLC38A2 FADS1 UBE2J1 ANKH INPP4B ABCC4 PLPP1 SPCS3 FKBP5 ITGAV INSIG1 SELENOP ACTN1 ALDH1A3 ELOVL5 ARID5B SMS KRT8 LIFR PTK2B KRT19 HOMER2 TPD52 PGM3 PDLIM5 RPS6KA3 MAP7 B4GALT1 STK39 H1-0 UAP1 HERC3 HPGD MAF CENPN DHCR24 NDRG1 ELL2 AZGP1 ACSL3
Column: NIHMS808256-supplement-supp_table1.xlsx-LG1_Pathways_Down_-_Genes-Androgen_Response
Caption: identification of DHT-responsive gene networks that are up-regulated (Fig 1D left panel, Fig S2, **Supplementary Table 1**)

Genes (69): SPTAN1 APC CENPE DYNLL2 KIF11 MYH10 MARCKS TTK NET1 NUSAP1 LMNB1 CEP57 PLK1 PALLD FGD6 DLG1 MYO1E PDLIM5 AURKA FBXO5 ESPL1 SASS6 NUMA1 BRCA2 FLNA AKAP13 RACGAP1 ARF6 ANLN ECT2 KIF1B SAC3D1 CKAP5 KATNB1 TRIO ACTN4 FLNB TSC1 RALBP1 OPHN1 PCNT KIF4A SMC1A MYH9 KIF23 TLK1 CLASP1 KIF15 KNTC1 TUBD1 BIRC5 PRC1 ITSN1 VCL ABL1 CENPF TPX2 DYNC1H1 KIF22 SHROOM1 NEK2 MYO9B DOCK4 SMC4 BUB1 TOP2A BIN1 CCNB2 HOOK3
Column: NIHMS808256-supplement-supp_table1.xlsx-LG1_Pathways_Down_-_Genes-Mitotic_Spindle
Caption: identification of DHT-responsive gene networks that are up-regulated (Fig 1D left panel, Fig S2, **Supplementary Table 1**)

Genes (23): CD9 GUSB EBP ATXN2 ACSS2 CXCL16 ETHE1 ACAT2 GNAI1 FADS2 PNRC1 CHKA SREBF2 TMEM97 ANXA5 CLU ATF5 ALDOC AVPR1A STARD4 ACTG1 TM7SF2 S100A11
Column: NIHMS808256-supplement-supp_table1.xlsx-LG1_Pathways_Down_-_Genes-Cholesterol_Homeostasis
Caption: identification of DHT-responsive gene networks that are up-regulated (Fig 1D left panel, Fig S2, **Supplementary Table 1**)

Genes (59): DAP CASP7 CASP1 CREBBP GADD45A BTG3 PSEN1 FEZ1 BCL2L1 GCH1 TOP2A GSR PDCD4 TNF ERBB3 ANXA1 ERBB2 IER3 TSPO CCND2 ANKH GPX3 CLU BIK WEE1 HSPB1 SQSTM1 CASP6 BTG2 BAX CASP3 H1-0 CFLAR CDK2 CDC25B GPX4 SPTAN1 SLC20A1 RARA EBP DCN CASP4 HMOX1 PMAIP1 TGFBR3 CDKN1A AVPR1A FDXR BCL2L11 JUN CDKN1B NEFH RETSAT CASP8 IFITM3 PRF1 RELA KRT18 HMGB2
Column: NIHMS808256-supplement-supp_table1.xlsx-LG1_Pathways_Down_-_Genes-Apoptosis
Caption: identification of DHT-responsive gene networks that are up-regulated (Fig 1D left panel, Fig S2, **Supplementary Table 1**)

Genes (57): HSPA4L ANKRA2 TRAF4 PPM1D EPS8L2 FBXW7 MDM2 POM121 PRMT2 RAD51C XPC H1-2 CEBPA AK1 ST14 RAP2B TP53 PITPNC1 H2AJ CASP1 CDKN1A EPHX1 TNNI1 CCNG1 TM4SF1 HMOX1 JUN IER5 DDB2 BAX NUDT15 GADD45A RETSAT HEXIM1 MXD1 TM7SF3 NDRG1 ZFP36L1 CD81 PLXNB2 TRAFD1 BTG1 PROCR SFN CCNK ERCC5 SP1 S100A10 IER3 BTG2 ZNF365 PCNA TAX1BP3 PTPN14 POLH RPL18 FDXR
Column: NIHMS808256-supplement-supp_table1.xlsx-LG1_Pathways_Down_-_Genes-p53_Pathway
Caption: identification of DHT-responsive gene networks that are up-regulated (Fig 1D left panel, Fig S2, **Supplementary Table 1**)

Genes (67): CDC25A CTSC SHMT2 SERPINH1 ADD3 ALDOA ERO1A AURKA IMMT MCM4 TPI1 ACSL3 VLDLR STARD4 ACLY TES NFIL3 PSMC6 GSK3B ELOVL5 PFKL GLA PSPH NUP205 CCNG1 CXCR4 GPI IFRD1 BTG2 GAPDH SQSTM1 RPA1 TUBG1 MCM2 UFM1 SLC1A5 BUB1 TMEM97 NMT1 G6PD GBE1 RDH11 GTF2H1 NHERF1 ATP6V1D GGA2 DHCR24 PHGDH FADS2 ATP2A2 DHCR7 INSIG1 TM7SF2 PLK1 CDKN1A ITGB2 FGL2 EBP CD9 DHFR FDXR RRM2 NUFIP1 FADS1 SLC6A6 SKAP2 GSR
Column: NIHMS808256-supplement-supp_table1.xlsx-LG1_Pathways_Down_-_Genes-MTORC1_Signaling
Caption: identification of DHT-responsive gene networks that are up-regulated (Fig 1D left panel, Fig S2, **Supplementary Table 1**)

Genes (48): LIG1 AAAS DDB1 ADCY6 NCBP2 ELOA NUDT21 AK1 GTF3C5 FEN1 ELL ALYREF NFX1 POM121 POLA2 TAF12 TYMS APRT CANT1 TP53 RFC4 DUT ZWINT POLA1 SAC3D1 POLL GUK1 SNAPC4 POLH TK2 POLE4 DDB2 RRM2B POLR2I GTF2H1 PCNA RFC5 RFC2 ERCC5 POLR2A GPX4 BCAM POLD3 PRIM1 XPC NELFCD POLD4 RFC3
Column: NIHMS808256-supplement-supp_table1.xlsx-LG1_Pathways_Down_-_Genes-DNA_Repair
Caption: identification of DHT-responsive gene networks that are up-regulated (Fig 1D left panel, Fig S2, **Supplementary Table 1**)

Genes (62): HSPA4L CCN5 STIL CD9 EMP2 SIAH2 DNAJC1 FRK FLNB IMPA2 SLC29A1 KIF20A PRKAR2B CDC6 UGDH SLC2A8 DLG5 LARGE1 RAPGEFL1 ELOVL5 AFF1 NCOR2 PTGES GINS2 ITPK1 SLC22A5 PTGER3 EEIG1 ADD3 IL17RB LSR NHERF1 HOMER2 TOP2A ETFB DHRS2 BLVRB GLA KRT19 CKB FKBP5 MICB LAMC2 CA12 PTPN6 SCNN1A CDC20 PDCD4 IDH2 OVOL2 SFN PRSS23 DHCR7 CPE ST14 TFAP2C OLFM1 BTG3 ASS1 AGR2 RNASEH2A PLK4
Column: NIHMS808256-supplement-supp_table1.xlsx-LG1_Pathways_Down_-_Genes-Estrogen_Response_Late
Caption: identification of DHT-responsive gene networks that are up-regulated (Fig 1D left panel, Fig S2, **Supplementary Table 1**)

Genes (42): PLCB1 CAMK4 CXCR4 RPS6KA3 MKNK1 CLTC CDK4 STAT2 RIT1 CAB39L NFKBIB MAPK1 TRAF2 TRIB3 SQSTM1 TNFRSF1A GRB2 PPP1CA MYD88 E2F1 RAF1 PITX2 DUSP3 CDKN1A ARF1 FGF6 MAP2K6 PRKAR2A NCK1 RALB PLA2G12A RIPK1 CDKN1B CFL1 PAK4 GSK3B CDK2 PPP2R1B AP2M1 RPS6KA1 SFN AKT1
Column: NIHMS808256-supplement-supp_table1.xlsx-LG1_Pathways_Down_-_Genes-PI3K_AKT_MTOR_Signaling
Caption: identification of DHT-responsive gene networks that are up-regulated (Fig 1D left panel, Fig S2, **Supplementary Table 1**)

Genes (12): PML UNC5C TLE3 RTN1 MYH9 SHH THY1 OPHN1 NRP1 DPYSL2 VLDLR TLE1
Column: NIHMS808256-supplement-supp_table1.xlsx-LG1_Pathways_Down_-_Genes-Hedgehog_Signaling
Caption: identification of DHT-responsive gene networks that are up-regulated (Fig 1D left panel, Fig S2, **Supplementary Table 1**)

Genes (52): FEN1 SLC25A4 SPR NXF1 PRPF3 NAT1 GRINA DNAJB1 EPHX1 RAB27A CNP PTPRD GAL EIF5 CASP3 PRKACA IGFBP2 HMOX1 POLE3 STK25 NTRK3 SQSTM1 CDC34 H2AX GPX3 MGAT1 PLCL1 GGH CTSV CHKA OLFM1 AQP3 BTG1 RFC4 GCH1 HLA-F BCL2L11 GLS BTG3 BTG2 PSMC3 AP2S1 ALDOA CDK2 RET CREG1 PARP2 CCNE1 PRKCD CHRNA5 BSG JUNB
Column: NIHMS808256-supplement-supp_table1.xlsx-LG1_Pathways_Down_-_Genes-UV_Response_Up
Caption: identification of DHT-responsive gene networks that are up-regulated (Fig 1D left panel, Fig S2, **Supplementary Table 1**)

Genes (52): PRSS23 FKBP5 LRIG1 AQP3 BLVRB MICB SCNN1A CANT1 ELOVL5 MLPH KRT8 EEIG1 NHERF1 KRT18 CA12 NAV2 ELF1 SEC14L2 DHRS3 TFAP2C TIPARP MSMB DHCR7 MYBL1 ELF3 SIAH2 AFF1 TMEM164 NADSYN1 DHRS2 SFN ITPK1 ENDOD1 FRK AKAP1 RAPGEFL1 B4GALT1 OVOL2 PTGES CCN5 OLFML3 PMAIP1 GLA RHOBTB3 FLNB ADD3 MAST4 OLFM1 KRT19 SLC22A5 IL17RB NCOR2
Column: NIHMS808256-supplement-supp_table1.xlsx-LG1_Pathways_Down_-_Genes-Estrogen_Response_Early
Caption: identification of DHT-responsive gene networks that are up-regulated (Fig 1D left panel, Fig S2, **Supplementary Table 1**)

Genes (43): ICA1 ATP7A CTSC AP1G1 RAB5A DOP1A ATP1A1 AP3B1 SCAMP3 COPE GOLGA4 CAV2 OCRL RAB14 SNAP23 TOM1L1 ADAM10 RER1 KIF1B KRT18 ATP6V1H ARFIP1 CLTA GOSR2 ANP32E SEC31A GNAS MAPK1 GLA AP2S1 ARF1 STX16 AP2M1 ARFGEF2 STAM TPD52 IGF2R CLTC AP2B1 TSPAN8 GBF1 RPS6KA3 ARFGAP3
Column: NIHMS808256-supplement-supp_table1.xlsx-LG1_Pathways_Down_-_Genes-Protein_Secretion
Caption: identification of DHT-responsive gene networks that are up-regulated (Fig 1D left panel, Fig S2, **Supplementary Table 1**)

Genes (22): BRAF TOPBP1 CAMK4 NCAPH SHE MAP7 CDKN3 ALOX15 TTK HSPA4L AURKA CCNB2 COIL BUB1 CSNK2A2 NF2 CHRM4 RFC4 HSPA1L PARP2 EZH2 NEK2
Column: NIHMS808256-supplement-supp_table1.xlsx-LG1_Pathways_Down_-_Genes-Spermatogenesis
Caption: identification of DHT-responsive gene networks that are up-regulated (Fig 1D left panel, Fig S2, **Supplementary Table 1**)

Genes (47): PLOD1 NASP VLDLR KDELR3 CHST12 EXT2 ALDOA SDC2 B3GALT6 DCN DSC2 CENPA MPI SLC25A13 PFKP IER3 ELF3 ERO1A PC CHPF ARTN B4GALT1 CXCR4 LHPP SLC35A3 PRPS1 P4HA2 NDUFV3 HDLBP GUSB STMN1 NANP SDC3 G6PD KIF2A AKR1A1 AURKA KIF20A FUT8 PKM GNPDA1 HMMR ZNF292 TPI1 BIK MIF BPNT1
Column: NIHMS808256-supplement-supp_table1.xlsx-LG1_Pathways_Down_-_Genes-Glycolysis
Caption: identification of DHT-responsive gene networks that are up-regulated (Fig 1D left panel, Fig S2, **Supplementary Table 1**)

Genes (47): MARCKS SERPINB2 BTG2 IFIH1 TNFAIP8 BTG3 RELA DUSP1 EFNA1 GADD45A EIF1 IER5 IER3 JUNB SQSTM1 NFIL3 NFKB2 TNIP1 BTG1 PER1 SMAD3 B4GALT1 DUSP5 MXD1 GCH1 LITAF NFKB1 TUBB2A KLF9 PNRC1 CCL2 PDLIM5 CCL20 TNF NFE2L2 CDKN1A TIPARP SLC16A6 JUN TRIP10 IL15RA TRIB1 DNAJB4 PANX1 CFLAR EDN1 TNIP2
Column: NIHMS808256-supplement-supp_table1.xlsx-LG1_Pathways_Down_-_Genes-TNFA_Signaling_via_NFKB
Caption: identification of DHT-responsive gene networks that are up-regulated (Fig 1D left panel, Fig S2, **Supplementary Table 1**)

Genes (49): IFNAR2 CASP8 CASP1 ARID5B STAT2 NFKB1 TAPBP GZMA ZNFX1 ISG15 BTG1 TRIM21 CASP4 ITGB7 STAT3 SAMD9L TRAFD1 PTPN1 PTPN2 CCL2 CASP3 CASP7 C1R HLA-B GCH1 HIF1A BANK1 IFITM2 IL15RA IL18BP NCOA3 HLA-G MYD88 FGL2 CDKN1A PFKP PML IFIH1 HLA-A IL15 KLRK1 IFITM3 IFI44 IL7 PTPN6 SP110 MT2A USP18 TRIM26
Column: NIHMS808256-supplement-supp_table1.xlsx-LG1_Pathways_Down_-_Genes-Interferon_Gamma_Response
Caption: identification of DHT-responsive gene networks that are up-regulated (Fig 1D left panel, Fig S2, **Supplementary Table 1**)

Paper: PMC5364060 (part 1 of 3)
